Gene lists read by software from the paper's tables and supplementary files (Rummagene). Names were converted to human gene symbols, whatever the organism studied; row order is not kept.

Genes (9): GJE1, GJB1, GJA5, GJB3, GJA4, IL17C, GJB7, GJB2, GJD2
Column: ao2c03273.nxml--core_number
Caption: and the porosity and permeability of the fractured cores are tested, as shown in **Table 2**  Porosity and Permeability of Fractured CoresCX2CX7CX9CX17CX25CX27CX31CX36CX40CX4CX8CX16CX23CX26CX28CX32CX37

Paper: PMC9520695
